Paper: PMC12153529
Gene lists read by software from the paper's tables and supplementary files (Rummagene). Names were converted to human gene symbols, whatever the organism studied; row order is not kept.

Column: cancers-17-01785.nxml-Table_2-Gene
Genes (9): CDKN2A, CSMD3, FAT1, NOTCH1, NOTCH2, PIK3CA, PKHD1L1, TP53, XIRP2
